Paper: PMC8155594
Source: Rummagene, which extracts columns of genes from supplementary tables. Genes are given as human symbols even where the study used another organism, and not in the table's order.

Column: DataSheet_1.docx-1-Unnamed_0
Caption: of the HLA alleles of mothers and children were tested for Hardy-Weinberg equilibrium ( **Supplementary Table 1**)  Click here for additional data file
Genes (5): HLA-B, HLA-C, HLA-A, HLA-DQB1, HLA-DRB1
